Gene lists read by software from the paper's tables and supplementary files (Rummagene). Names were converted to human gene symbols, whatever the organism studied; row order is not kept.

Genes (277): MAGOH HRAS ITGB4 KCNJ12 NOX4 RBP2 MAPK12 ATF7IP EZH2 SP1 MAP3K7 TPR PRKCD TOP1 ITPK1 DLX2 FXR1 HSPB2 GAPDH ACLY AGT LIMA1 BRCA1 SPOP IRF3 MAP2K6 WNT2 SMG1 TNFSF15 PRMT6 MCRS1 CDKN1B SREBF1 MAPK14 TLR3 CDKN1C PIK3C2A AAK1 GATA4 SOCS1 HJURP MORC3 FBXO31 EPHA3 MVK TNFSF13 SOD1 NFE2L2 IGFBP6 CDKN2B CDKN1A PATZ1 TFDP1 MYLK PSMB5 ERRFI1 PCGF2 TRPM8 KSR2 TRIM28 BTG3 GNG11 CXCL8 BAG3 KDM5B CHEK1 STAT5B CENPA BLVRA CDK2AP1 AURKA SYK CAV1 XAF1 ING2 CDK6 NUAK1 PNPT1 MAD2L1 IL1A WRN PPM1B STK40 MAP2K3 SGK1 HSPA5 PDZD2 BHLHE40 LEO1 MXD4 DEK NADK CDK1 PEBP1 SMARCA4 LGALS3 E2F1 MDH1 MAP2K2 IFNG CXCL1 SIK1 IGFBP1 IRF5 YPEL3 TGFB1I1 CBX7 TERT PKM FASTK PIM1 PML SMURF2 MOB3A NEK6 PEX19 FOS KL SRC G6PD SORBS2 NTN4 MARCHF5 LIMK1 PDCD10 MAST1 CTNNAL1 RUNX1 CEBPB HK3 IGFBP3 TP63 SLC13A3 AKR1B1 MAP4K1 CCND1 CSNK1A1 TBX2 MAP2K7 BLK ITSN2 SIX1 LATS1 ZNF148 RPS6KA6 CKB CDK18 ADCK5 DUSP3 NANOG SPIN1 MAGOHB ENDOG MECP2 PROX1 CDK4 CPEB1 WWP1 PRPF19 ETS2 NEK1 BRD7 DDB2 CDKN2AIP TACC3 MCL1 EWSR1 KDM4A NDRG1 EHF SMARCB1 TXNIP BCL6 ZMAT3 TERF2 HEPACAM PSMD14 SIRT1 IRF7 RB1 UBTD1 AXL SENP7 ETS1 RUVBL2 AKT1 HIVEP1 VEGFA DPY30 PLA2R1 SENP1 ITPKB BMI1 ATM GKN1 ING1 NOTCH3 MAP3K6 TXN FOXM1 CDKN2A DGCR8 SOX2 ASPH PMVK YAP1 HDAC4 FOXO3 PRKCH WNT16 HDAC1 PIAS4 PDIK1L POT1 ASF1A CCN1 CBX8 GLB1 MAGEA2 PBRM1 CSNK2A1 SELENOH SRSF1 ALOX15B POU5F1 AR SFN PPM1D SUPT5H ABI3 OTX2 NR2E1 SENP2 PTTG1 DUSP16 CIP2A NINJ1 MAP2K1 PDPK1 TP53 SERPINE1 CAVIN1 RBX1 ARPC1B TYK2 TFAP4 BRAF VENTX P3H1 DHCR24 PAK4 SNAI1 USP1 WT1 RAD21 IGFBP5 RNASEL ID4 ID1 HMGB1 MATK SIN3B NEK4 SLC16A7 MMP9 TMSB4X SIRT6 PIK3R5 STK32C DHX9 SOX5 GRK6 RSL1D1 RAF1 ZFP36 MYC MAPKAPK5
Column: Table1.XLSX-Sheet1-Gene_Names
Caption: Click here for additional data file

Paper: PMC9548549
